Paper: PMC2361340
Source: Rummagene, which extracts columns of genes from supplementary tables. Genes are given as human symbols even where the study used another organism, and not in the table's order.

Column: 94-6603167x3.xls-Raw_Data-Gene
Caption: Click here for additional data file
Genes (5): ACTB E2F2 HSPH1 MAP3K4 SOX11

Column: 94-6603167x1.xls-Data-Symbol
Caption: Click here for additional data file
Genes (1641): A1CF AACS ABCB9 ABCC5 ABCF3 ABCG1 ABHD13 ABHD8 ACAA2 ACADS ACAP3 ACAT2 ACO1 ACOT7 ACP1 ACP5 ACTL6A ACTRT2 ADAM17 ADAMTS1 ADAMTS10 ADAMTS2 ADAMTS5 ADAMTSL1 ADAP2 ADARB1 ADAT2 ADCY1 ADCY8 ADGRB2 ADGRD1 ADGRE2 ADGRE3 ADGRL1 ADI1 ADIPOQ ADPRHL1 ADPRS AEBP1 AFDN AFG3L2 AGAP4 AGMAT AGO1 AGO3 AGO4 AGPAT3 AGPAT4 AGRN AGTRAP AHSG AIG1 AIRE AJAP1 AK2 AKAP12 AKAP8 AKAP8L AKR7A2 AKR7A3 ALDH4A1 ALDOC ALG3 ALLC ALOX5 ALOX5AP ALPK2 ALPL ANAPC5 ANGPTL4 ANGPTL6 ANGPTL7 ANKLE2 ANKRD10 ANKRD12 ANO8 ANXA13 ANXA8 AP1M1 AP1M2 AP2M1 APCDD1 APP APTX ARHGAP22 ARHGEF16 ARHGEF18 ARHGEF19 ARHGEF7 ARID1A ARID1B ARK2N ARL10 ARL6IP4 ARRDC2 ASAP1 ASAP2 ASAP3 ASF1B ASIC2 ATAD2 ATAD3A ATAD3B ATG4D ATP10B ATP11A ATP11B ATP12A ATP13A1 ATP13A2 ATP4B ATP5F1A ATP5IF1 ATP5PF ATP5PO ATP6V0A2 ATP6V0E1 ATP6V1C1 ATP6V1C2 ATP8A2 ATP8B1 AZIN1 AZIN2 B3GALT5 B3GALT6 B3GLCT B3GNT3 B3GNT4 B4GALT1 B4GALT7 BAALC BABAM1 BACE2 BACH1 BCL2 BCL6 BCL7A BEST2 BIVM BLMH BLTP2 BLVRA BMP8B BMS1 BNC2 BNIP1 BRCA2 BRD4 BRWD1 BST2 BTG3 BTNL3 BTNL8 BTNL9 C10orf53 C17orf75 C19orf53 C1QA C1QB C21orf91 C6orf118 C9orf72 CA1 CA13 CA2 CA3 CA6 CAAP1 CABP1 CACNA1A CALB1 CALR CAMK2B CAMKK2 CAMSAP3 CAMTA1 CANX CAP1 CAPZB CARM1 CASP14 CASP9 CBR1 CBR3 CBS CCDC102B CCDC170 CCDC171 CCDC50 CCDC62 CCDC68 CCL25 CCM2 CCN4 CCNE2 CCNG1 CCNL2 CCR6 CCT6A CCT8 CD209 CD226 CD52 CDA CDC16 CDC20 CDC37 CDC42 CDCA8 CDH17 CDH19 CDH20 CDH7 CDK11A CDK11B CDK2AP1 CDK5R1 CDKN2A CDKN2B CDKN2D CDX2 CELA2B CELA3A CELA3B CEP104 CEP43 CEP76 CER1 CERS4 CFAP298 CFAP410 CFAP74 CHAF1B CHAMP1 CHAT CHCHD2 CHD5 CHERP CHFR CHODL CHRD CIDEA CITED4 CLCN2 CLCN6 CLCNKA CLCNKB CLDN1 CLDN14 CLDN16 CLDN17 CLDN8 CLEC4M CLIC4 CLIC6 CLIP1 CLK4 CLSPN CLSTN1 CLTB CLYBL CNGB3 CNKSR1 CNN1 CNR2 CNTLN COBL COL14A1 COL16A1 COL18A1 COL22A1 COL23A1 COL4A1 COL4A2 COL5A3 COL6A1 COL6A2 COL8A2 COL9A2 COLEC10 COLEC11 COMP COPE COPRS CORT COX6A1 COX6C CPAMD8 CPAP CPD CPEB4 CPLX2 CPNE3 CPQ CPSF3 CRLF1 CRLF3 CROCC CRTC1 CRYAA CRYBA1 CRYBG2 CRYGS CRYL1 CRYZL1 CSF3R CSGALNACT2 CSTB CTHRC1 CTIF CTNNBIP1 CTPS1 CTRC CTXN1 CUL4A CXADR CXCL12 CXXC1 CYP4F11 CYP4F12 CYP4F2 CYP4F3 CYP4F8 CYRIB CYYR1 DBN1 DBNL DCC DCPH1 DCSTAMP DCUN1D1 DCUN1D2 DDA1 DDC DDI2 DDOST DDX1 DDX39A DDX41 DDX49 DDX51 DDX55 DDX56 DECR1 DENND4C DENR DEPP1 DEPTOR DERL1 DFFA DFFB DGKG DHDDS DHPS DHRS3 DHX37 DIABLO DIP2A DLL1 DMRTA1 DNAAF11 DNAJA1 DNAJB1 DNAJB11 DNAJC11 DNAJC19 DNAJC28 DNAJC8 DNALI1 DNASE2 DNM2 DNMT3L DOCK2 DOCK6 DOCK9 DOK6 DONSON DOP1B DPYS DRD1 DSCAM DSEL DUSP1 DVL1 DVL3 DYNLL1 DYNLT1 DYNLT2 DYRK1A E2F2 E2F5 E2F6 EBNA1BP2 ECE1 ECSIT EDN2 EFHD2 EFNB2 EGFR EHHADH EIF2B1 EIF2B5 EIF3G EIF3H EIF3I EIF4A2 EIF4G1 EIF4G3 EIPR1 ELAC1 ELAVL1 ELAVL2 ELAVL3 ELL ELOA ELOA2 ELOVL1 EMC1 ENO1 ENPP2 EP400 EPB41 EPCIP EPHA2 EPHB2 EPHB3 EPHX3 EPM2A EPOR EPS15L1 EQTN ERAL1 ERCC5 ERG ERMAP ERMARD ERVH48-1 ESPN ESR1 ETS2 ETV5 EVA1C EVI2A EVI2B EXOSC10 EXT1 EXTL1 EYA3 EZR F10 F12 F2RL3 F7 FABP3 FAF2 FAM120B FAM153A FAM32A FAM3B FARP1 FARSA FASTKD4 FBLIM1 FBN3 FBXL12 FBXO2 FBXO30 FBXO32 FBXO42 FBXO43 FBXO44 FBXO5 FBXO6 FBXW11 FBXW9 FCER2 FCHO1 FCN3 FECH FETUB FGF12 FGF14 FGF18 FGF9 FGFR4 FGR FHL3 FIGNL1 FKBP8 FLOT2 FLT1 FLT3 FLT4 FNDC5 FOCAD FOXI1 FOXJ3 FOXN1 FREM1 FRMD1 FTCD FUCA1 FUCA2 FXR1 FXYD4 FZD10 FZD6 GABPA GABRA1 GABRA6 GABRB2 GABRD GABRG2 GABRP GADD45GIP1 GALE GALNT9 GART GAS6 GATAD2A GATD3 GCDH GCK GDF1 GDF10 GDF15 GDF2 GEM GET1 GET3 GFPT2 GINM1 GIPC1 GIT1 GJA3 GJA4 GJB3 GJB5 GJB6 GMCL2 GMEB1 GMIP GNAL GNB1 GNL2 GOLGA3 GOSR1 GPR12 GPR153 GPR157 GPR18 GPR183 GPR3 GPR31 GPRIN2 GRB10 GREB1 GRHL1 GRHL2 GRHL3 GRIK1 GRIK3 GRK1 GRK6 GRM1 GRM6 GRP GRTP1 GSDMC GTF2H3 GTF2H5 GTF3A GUCA2B H2AZ2 H2BC12L H6PD HACL2 HAPLN4 HAS2 HAUS1 HAUS6 HCAR1 HCAR3 HCRTR1 HDAC1 HECW1 HEMK2 HES2 HEYL HHLA1 HIP1R HIVEP3 HK3 HLCS HMGB1 HMGCL HMGN1 HMGN2 HMMR HNF1A HNRNPAB HNRNPF HNRNPH1 HNRNPM HNRNPR HOMER3 HOOK2 HP1BP3 HPCA HPCAL1 HPCAL4 HPD HRG HRH2 HSF2BP HSPA13 HSPB7 HSPG2 HSPH1 HTR1D HTR6 HTR7 HUNK HUS1 HYI ICAM1 ICAM3 ICAM4 ICAM5 ICMT ICOSLG ID2 ID3 IER2 IER3IP1 IFI30 IFI6 IFNA1 IFNA10 IFNA13 IFNA14 IFNA16 IFNA17 IFNA2 IFNA21 IFNA4 IFNA5 IFNA6 IFNA7 IFNA8 IFNAR1 IFNAR2 IFNB1 IFNGR2 IFNK IFNW1 IFT74 IFT88 IGF2BP2 IGF2R IGFBP1 IGFBP3 IKZF1 IL10RB IL12RB1 IL17D IL1RAP IL22RA1 IL27RA ILF3 IMPA2 ING1 INPP5B INSL3 INSR IPO5 IQCN IRS2 ISG15 ISYNA1 ITGB1BP1 ITGB2 ITGBL1 ITSN1 IYD JAK3 JAM2 JUNB JUND KANK2 KATNA1 KATNAL1 KCNAB2 KCNE1 KCNF1 KCNIP1 KCNJ15 KCNJ6 KCNMB1 KCNN1 KCNQ3 KCNQ4 KCNS2 KDM1A KDM2B KDM4A KDSR KEAP1 KHDRBS1 KHDRBS3 KIAA1191 KIDINS220 KIF17 KIF1B KIF25 KL KLF1 KLF10 KLF11 KLF2 KLHL24 KLHL6 KMT5A KNG1 KNTC1 KPNA6 KRTAP10-12 KRTAP19-3 KSR1 LAMP1 LAMP3 LANCL2 LAPTM4B LAPTM5 LATS1 LATS2 LCA5L LCK LCP2 LDLR LDLRAD4 LDLRAP1 LGALS9 LIG4 LIN28A LIPG LIPH LMAN1 LMAN2 LNX2 LOXHD1 LPA LPAR2 LPIN1 LRP11 LRP2 LRRC19 LRRC3 LSM10 LSM4 LSS LTC4S LTN1 LTO1 LTV1 LYL1 LYPLA2 LZIC MACF1 MAD2L2 MAGEF1 MAGI1 MAL2 MALT1 MAML1 MAN1C1 MAN2B1 MAP1S MAP2K7 MAP3K13 MAP3K4 MAP3K6 MAP3K7CL MAPK4 MAPK8 MAPK9 MAS1 MASP1 MASP2 MAST3 MAT2B MATN1 MATN2 MAU2 MBD1 MBD2 MBNL2 MC2R MC4R MC5R MCCC1 MCF2L MCM3AP MCOLN1 ME2 MECR MED26 MED30 MED8 MEF2B MEGF6 MEX3C MFAP2 MFN1 MFN2 MGAT1 MGAT4B MIMS1 MIPEP MIS18A MLEC MLLT3 MLXIP MMP16 MMP17 MMP23B MOB3B MPC1 MPHOSPH8 MPHOSPH9 MPPE1 MRO MRPL13 MRPL18 MRPL20 MRPL34 MRPL39 MRPL4 MRPL47 MRPL57 MRPS15 MRPS17 MRPS24 MRPS6 MRTO4 MSMB MSX2 MTAP MTCL1 MTDH MTERF3 MTF1 MTHFD1L MTHFR MTIF3 MTMR6 MTOR MTRF1L MTSS1 MTUS2 MUC8 MX1 MX2 MXD3 MYC MYCBP MYCN MYCT1 MYL7 MYO16 MYO18A MYO1D MYO1F MYO1G MYO5B MYO9B MYT1L N4BP2L1 N4BP2L2 N4BP3 NACC1 NALCN NAPG NARS1 NBL1 NCALD NCAM2 NCAN NCDN NCOA4 NCOR2 NDRG1 NDUFA13 NDUFA7 NDUFB5 NDUFB6 NDUFB9 NDUFS5 NDUFV2 NDUFV3 NECAB1 NEDD4L NF1 NFIB NFIX NFYC NHP2 NHSL3 NIBAN3 NIPAL3 NIPSNAP2 NKX2-5 NLK NMNAT1 NOP16 NOS2 NOTCH3 NOX3 NPC1L1 NPHP4 NPM1 NPPA NPPB NR0B2 NR2C2AP NR2F6 NRIP1 NSD1 NSG2 NT5C1A NTSR2 NUDC NUP43 NUP58 OASL ODC1 ODF1 OGDH OGDHL OLFM2 OLIG1 OLIG2 OMG ONECUT2 OPRD1 OPRM1 OR10H1 OR10H2 OR7A17 OR7A5 OR7E24 OSGIN2 OSR2 OTUD6B OXCT2 P2RX2 P2RX4 P2RX7 P2RY11 P3H1 P3H2 PABPC1 PABPC3 PABPC4 PACRG PADI1 PADI3 PADI4 PAFAH2 PAN3 PANK3 PANK4 PAQR7 PARG PARK7 PARL PARP4 PAX7 PAXBP1 PBX4 PCBP3 PCCA PCMT1 PCNT PCP2 PCP4 PDCD2 PDE10A PDE4A PDE4C PDE9A PDIA6 PDLIM7 PDP1 PDPN PDS5B PDX1 PDXK PER3 PEX10 PEX11G PEX14 PEX3 PEX5L PFKL PGAM2 PGBD3 PGD PGLS PGLYRP2 PGPEP1 PHACTR2 PHACTR4 PHC2 PHF10 PHF12 PHF13 PHF20L1 PHKG1 PHLPP1 PIAS2 PIEZO2 PIGN PIGP PIGS PIK3CD PIK3R2 PINK1 PIPOX PITHD1 PITPNM2 PIWIL1 PKN1 PKNOX1 PLA2G2A PLA2G2D PLA2G2E PLA2G2F PLA2G5 PLAA PLAGL1 PLEKHF2 PLEKHM2 PLG PLIN2 PLOD1 PLPPR2 PLVAP PMAIP1 PNRC2 POFUT2 POGLUT2 POLD2 POLDIP2 POLE POLI POLM POLR2H POLR2K POMP POP1 POP5 POU3F1 PPAN PPIA PPIE PPIH PPIL4 PPP1R14C PPP1R8 PPP4R1 PPT1 PRAM1 PRDM15 PRDM16 PRDM2 PRDX2 PRELID1 PRELID3A PRKACA PRKCSH PRKCZ PRKG1 PRKN PRMT2 PROP1 PROZ PSIP1 PSMB1 PSMB2 PSMD11 PSMD2 PSMD9 PSMG1 PSMG2 PSPC1 PSPH PSTPIP2 PTAFR PTDSS1 PTGER1 PTP4A2 PTPN2 PTPRF PTPRM PTPRU PTTG1IP PUM1 PURB PUS1 PWP2 PXDN PXMP2 QKI QTRT1 RAB11B RAB11FIP4 RAB20 RAB24 RAB27B RAB31 RAB32 RAB34 RAB3A RAB8A RACK1 RAD21 RAD23A RAD54B RALBP1 RAMP3 RAN RANBP17 RARS1 RASA3 RASGEF1A RASGEF1C RASL11A RASSF4 RAX RBBP4 RBM11 RBP3 RBP7 RCAN1 RCAN3 RCC1 RCC2 RDH8 RELCH RER1 RERE RET RETN RFC4 RFX1 RFXANK RGL3 RGS14 RGS17 RHBDL2 RHCE RHD RHEB RHOF RHOT1 RIDA RIGI RIMS2 RIMS3 RIPK2 RIPK4 RIPPLY3 RLF RLN3 RMDN1 RMND1 RNASEH1 RNASET2 RNF10 RNF130 RNF135 RNF139 RNF144A RNF17 RNF19A RNF19B RNF34 RNF44 RNF6 RNMT ROCK2 RPA2 RPL11 RPL17 RPL18A RPL21 RPL22 RPL23A RPL26L1 RPL30 RPL32 RPL39L RPS28 RPS4X RPS6 RPS6KA1 RPS6KA2 RPS7 RRAGA RRAGC RRM2 RRM2B RRP1 RRP1B RSAD2 RSPH3 RSRP1 RTBDN RTP4 RTTN RUFY1 RUNX1 RUNX1T1 RUNX3 RWDD2B S100B S1PR2 S1PR5 SACK1A SACS SAMSN1 SAP18 SARM1 SASH1 SAXO1 SBNO1 SCAF4 SCAF8 SCARB1 SCGB3A1 SCMH1 SCNN1D SDC2 SDF2 SDF4 SDHB SEC61G SEH1L SENP2 SERAC1 SERINC2 SERPINB10 SERPINB13 SERPINB2 SERPINB3 SERPINB4 SERPINB5 SERPINB7 SERPINB8 SESN2 SETD4 SF3A3 SF3B5 SFN SFPQ SFSWAP SFT2D1 SFXN1 SGCG SGMS1 SH3BGR SH3BGRL3 SH3GL2 SH3PXD2B SH3YL1 SHPRH SIM2 SIN3B SKA1 SKA3 SKI SLA SLC10A2 SLC13A2 SLC15A1 SLC15A4 SLC19A1 SLC1A6 SLC22A1 SLC22A2 SLC22A3 SLC24A2 SLC25A32 SLC26A7 SLC27A1 SLC2A1 SLC2A5 SLC30A2 SLC30A8 SLC34A1 SLC35E1 SLC35E2B SLC37A1 SLC44A2 SLC45A1 SLC5A5 SLC66A1 SLC66A3 SLC6A4 SLC7A1 SLC7A13 SLC9A1 SLC9D1 SLIT3 SLX9 SMAD2 SMAD4 SMAD7 SMARCA4 SMOC2 SMPDL3B SMU1 SNAPC2 SNAPC3 SNCB SNIP1 SNRNP35 SNRNP40 SNTB1 SNTG2 SNX9 SOCS6 SOD1 SOD2 SON SOX1 SOX11 SOX2 SPAG1 SPAG5 SPATA13 SPATC1L SPDYE1 SPEN SPIRE1 SPPL3 SQLE SQSTM1 SRM SRRM1 SRSF10 SRSF4 SRSF9 SSBP4 SSH2 SST SSU72 ST3GAL1 ST6GAL1 ST7 ST8SIA3 ST8SIA5 STC2 STK10 STK17A STK24 STK3 STMN1 STX10 STX11 STX12 STX2 STXBP2 STXBP5 SUGP1 SUGP2 SUMF2 SUMO3 SUPT6H SUZ12 SYNC SYNE1 SYNJ1 SYNJ2 SYTL1 SYTL3 SZT2 TAB2 TAF12 TAF1B TAF2 TAGAP TARDBP TATDN1 TBP TBXT TCEA3 TCF4 TCP1 TCP10L TECR TEK TEKT2 TENM2 TFB1M TFDP1 TG THBS2 THEMIS2 THPO THRAP3 TIAM1 TIAM2 TIE1 TIMM23 TIMM44 TINAGL1 TLX3 TM6SF2 TM9SF2 TMED1 TMED2 TMED4 TMED9 TMEM18 TMEM205 TMEM207 TMEM234 TMEM242 TMEM273 TMEM50B TMEM54 TMEM59L TMEM97 TMPRSS15 TMPRSS2 TMPRSS3 TNFAIP1 TNFRSF11A TNFRSF11B TNFRSF14 TNFRSF18 TNFRSF19 TNFRSF1B TNFRSF25 TNFRSF4 TNFRSF8 TNFRSF9 TNFSF13B TNPO2 TNS3 TOPORS TP53INP1 TP63 TP73 TPM4 TPO TPP2 TRA2B TRAF4 TRAPPC10 TRAPPC12 TRAPPC3 TRAPPC5 TRIAP1 TRIB1 TRIB2 TRIM41 TRIM52 TRIM63 TRIM7 TRIT1 TRNAU1AP TRPM2 TRPS1 TSLIG1 TSPAN16 TSPAN17 TSPYL5 TTC14 TTC3 TTC39B TTLL2 TUBGCP3 TULP4 TWSG1 TXNL1 TYK2 U2AF1 UBA52 UBASH3A UBC UBE2G2 UBE2J2 UBE4B UBIAD1 UBL3 UBL5 UBR4 UBR5 UBXN10 UBXN11 UIMC1 ULBP1 ULBP2 ULBP3 ULK1 UNC119 UNC13A UPF1 UPF3A UPP1 UQCRB URB1 URGCP USE1 USHBP1 USP12 USP13 USP16 USP25 USP48 USPL1 UST UTP11 UTP6 UTRN UTS2 VAMP3 VAPA VIP VPS13B VPS13D VPS26C VPS33A VPS41 VPS4B VPS8 VSTM4 VTN VWA1 WASF2 WASF3 WASHC5 WDFY4 WDR4 WDR7 WDR83OS WDTC1 WIZ WNT4 WRAP73 WSB1 WTAP WWC1 WWP1 XAB2 XPO4 YARS1 YBEY YBX1 YKT6 YTHDF2 YWHAQ YWHAZ ZBTB17 ZBTB2 ZBTB21 ZBTB48 ZCCHC17 ZCCHC2 ZCCHC8 ZDHHC14 ZDHHC18 ZDHHC21 ZFAND4 ZFAT ZHX1 ZHX2 ZIC2 ZMPSTE24 ZMYM1 ZMYM2 ZMYM4 ZMYM5 ZMYM6 ZMYND12 ZNF10 ZNF100 ZNF136 ZNF14 ZNF140 ZNF177 ZNF20 ZNF207 ZNF22 ZNF239 ZNF254 ZNF257 ZNF26 ZNF268 ZNF317 ZNF32 ZNF346 ZNF354A ZNF354C ZNF358 ZNF426 ZNF43 ZNF430 ZNF431 ZNF436 ZNF439 ZNF44 ZNF442 ZNF443 ZNF488 ZNF490 ZNF492 ZNF493 ZNF506 ZNF532 ZNF557 ZNF558 ZNF559 ZNF561 ZNF562 ZNF564 ZNF593 ZNF605 ZNF625 ZNF627 ZNF675 ZNF708 ZNF84 ZNF85 ZNF91 ZNF93 ZPBP ZSWIM4
